Source: Rummagene, which extracts columns of genes from supplementary tables. Genes are given as human symbols even where the study used another organism, and not in the table's order.

Genes (8): ACTA2, CAT, CCND1, COL1A1, HIF1A, PCNA, SOD2, TCEAL1
Column: 10020_2019_Article_96.nxml--Gene
Caption: To assay gene expression QPCR was carried out using cDNA generated from **1**  Primer Sequences18SHIF1ASOD2CATNRF2PCNAACTA2p53p21CCND1COL1A1

Paper: PMC6567541
